Gene lists read by software from the paper's tables and supplementary files (Rummagene). Names were converted to human gene symbols, whatever the organism studied; row order is not kept.

Genes (14): HOXA7, PRAM1, MYO1F, PM20D1, P2RX1, CSDC2, TNFRSF1B, L3MBTL2, THBS1, TBXT, RIN3, PXK, SLC24A4, SERPINB9
Column: 41467_2022_32475_MOESM4_ESM.xlsx-S6-Unnamed_3; 41467_2022_32475_MOESM4_ESM.xlsx-S6-Unnamed_4
Caption: Our meta-analysis of blood samples included a total of **1**  Supplementary Data 1-16

Genes (8): XBP1, SMAD3, TF, SREBF1, RUNX3, CEBPB, MYC, PAX5
Column: 41467_2022_32475_MOESM4_ESM.xlsx-S7-Unnamed_3
Caption: Our meta-analysis of blood samples included a total of **1**  Supplementary Data 1-16

Genes (7): NNAT, SPMIP3, RNF182, EIF2D, TSPAN31, ZNF354C, SECTM1
Column: 41467_2022_32475_MOESM4_ESM.xlsx-S7-Unnamed_4
Caption: Our meta-analysis of blood samples included a total of **1**  Supplementary Data 1-16

Genes (9): ESR1, TF, CEBPA, SMAD1, NR3C1, MAFF, ZHX1, TCF7L2, HIF1A
Column: 41467_2022_32475_MOESM4_ESM.xlsx-S8-Unnamed_3
Caption: Our meta-analysis of blood samples included a total of **1**  Supplementary Data 1-16

Genes (6): MADD, PRAM1, THBS1, CACNA2D1, TMEM67, MYO1F
Column: 41467_2022_32475_MOESM4_ESM.xlsx-S8-Unnamed_4
Caption: Our meta-analysis of blood samples included a total of **1**  Supplementary Data 1-16

Genes (13): SP100, CD200, UBR4, CD163, CLC, MS4A1, SRGAP1, TFB2M, CD79A, LY86, SARAF, C8orf58, CREB5
Column: 41467_2022_32475_MOESM4_ESM.xlsx-S9-Unnamed_7
Caption: Our meta-analysis of blood samples included a total of **1**  Supplementary Data 1-16

Genes (244): RAB3D, CTSA, GUSB, CAND1, AHSG, SERPINB3, CYSTM1, LPCAT1, ACP3, ARL8A, PSMD12, RAP2C, SNAP29, IQGAP1, C5AR1, PFKL, ANXA2, HSPA8, DNAJC3, ALDH3B1, C1orf35, ITGAL, DIAPH1, RETN, VCP, CAB39, TNFRSF1B, IMPDH1, DDX3X, QSOX1, ACLY, ALAD, BST1, KCMF1, S100P, GLA, ORM1, LAIR1, LAMTOR2, ADGRG3, CEACAM1, FCN1, ATP6V1D, ATP11B, DYNLT1, NDUFC2, ARSA, MANBA, PSMD2, DPP7, SDCBP, PSMC2, FCER1G, GM2A, SERPINB6, CEACAM3, ACTR2, DSP, DYNC1LI1, HK3, PSMD6, SLPI, MMP9, LCN2, RAB7A, B4GALT1, CXCL1, SELL, STBD1, CD63, P2RX1, RAB18, GRN, ALOX5, FGR, PRDX4, VAMP8, RAB9B, RAC1, CANT1, NPC2, DYNC1H1, S100A11, VAPA, TYROBP, ATP6AP2, PTAFR, TMEM179B, RAB10, PSMD1, S100A12, STK10, GGH, TBC1D10C, DNAJC5, FCGR2A, AZU1, HSPA1B, NEU1, TSPAN14, TMC6, PSMD13, VPS35L, DEFA4, CXCR2, COMMD9, GAA, CYBA, LILRB2, VAT1, PGAM1, PTPRN2, PTPRC, CDC50A, PTPRB, HEXB, NFAM1, RNASET2, TNFAIP6, MMP25, GNS, SLC11A1, CPNE1, S100A9, DSG1, A1BG, TTR, RNASE2, PGLYRP1, RAB5C, PLAUR, CLEC4D, SPTAN1, RHOA, CFP, MCEMP1, MAN2B1, MIF, ANPEP, XRCC5, SLC27A2, PGM1, SNAP25, FRK, C6orf120, IGF2R, DNAJC13, CMTM6, CLEC12A, OSCAR, COPB1, CFD, C3, BST2, ACAA1, PDAP1, CYB5R3, ATP6V0C, CD300A, CXCR1, QPCT, GMFG, TRAPPC1, ELANE, ITGAV, PGM2, VNN1, HUWE1, RAB5B, ITGAX, MME, DOK3, RAB14, HLA-A, HSP90AB1, AP1M1, DOCK2, RNASE3, SYNGR1, S100A8, IST1, TIMP2, YPEL5, ATP6V0A1, RHOG, MVP, FCAR, LTA4H, PSMD14, EEF1A1, AGPAT2, CDK13, GDI2, ROCK1, ATP11A, DEFA1, ORM2, ARSB, BIN2, CREG1, SLC2A5, NCKAP1L, PTPRJ, CLEC5A, GSDMD, PTX3, PYCARD, TCIRG1, ADAM10, ITGB2, ADGRE5, CAPN1, OLR1, TOM1, TRPM2, CSTB, CD177, RAB6A, UBR4, ARHGAP9, CD47, LILRB3, PRKCD, HPSE, TLR2, JUP, MMP8, FABP5, PRSS3, CDA, NBEAL2, DGAT1, LYZ, ARHGAP45, PTPN6, C3AR1, OSTF1, SERPINA1, CAP1, PSMC3, CAT, CNN2, BRI3, PSAP
Column: 41467_2022_32475_MOESM4_ESM.xlsx-S10-Unnamed_10
Caption: Our meta-analysis of blood samples included a total of **1**  Supplementary Data 1-16

Genes (160): PSAP, LAMTOR3, CRISPLD2, PSMD11, GPR84, DNAJC13, PTPRJ, MCEMP1, PSMD14, CEACAM6, ITGAL, RETN, YPEL5, PSMC2, PKM, HVCN1, ADGRE3, PECAM1, FTH1, BRI3, HGSNAT, TSPAN14, PSMB7, HPSE, MPO, PPIE, ATG7, NCKAP1L, FUCA1, CHIT1, PSMD1, HK3, CLEC5A, CD14, NBEAL2, GRN, S100A8, XRCC6, BIN2, CPNE3, VPS35L, S100A7, PSMD13, RAP1B, CD58, MAN2B1, ATP6V0A1, CD44, TMEM63A, AGA, VNN1, LTA4H, TIMP2, NFKB1, CTSZ, CAT, PSMD3, DOCK2, LTF, PRDX4, CPNE1, FGR, PLEKHO2, ANXA2, TOM1, PYGB, PSMD2, ARHGAP9, CRACR2A, HMGB1, SLC44A2, ACTR1B, UNC13D, LCN2, CD93, PSMC3, IMPDH1, CRISP3, SLC15A4, ITGAX, PPIA, ARHGAP45, CMTM6, ERP44, DYNC1H1, RAP1A, CTSS, MAPK1, LAMP1, IGF2R, TMT1A, TNFRSF1B, FCN1, CAP1, AP1M1, C3AR1, BST2, CAND1, DYNLT1, ENPP4, ITGAM, GUSB, ADGRE5, DNASE1L1, ACTR10, CAPN1, ADA2, ACLY, RHOG, ALDOA, CDK13, MMP9, ACAA1, EEF2, PSMD12, GM2A, DOK3, FCGR2A, MMP8, VCP, DNAJC5, S100A12, TCIRG1, CDC50A, IQGAP1, GCA, KCMF1, PRKCD, KPNB1, UBR4, CTSD, ATP6AP2, PFKL, PGRMC1, VAT1, GAA, PDXK, STBD1, CKAP4, MMP25, MAPK14, SPTAN1, DIAPH1, SLPI, ARMC8, S100A11, RAB10, DYNC1LI1, GOLGA7, ORMDL3, COTL1, MVP, CD177, TCN1, COMMD9, OLR1, TRPM2, CD63, DEGS1, CYBB
Column: 41467_2022_32475_MOESM4_ESM.xlsx-S10-Unnamed_11
Caption: Our meta-analysis of blood samples included a total of **1**  Supplementary Data 1-16

Paper: PMC9388493
